Paper: PMC4919228
Gene lists read by software from the paper's tables and supplementary files (Rummagene). Names were converted to human gene symbols, whatever the organism studied; row order is not kept.

Column: v1.xml-Table_1-Name_of_Mutation
Genes (5): DNMT3A, FLT3, KIT, NPM1, TET2
